Paper: PMC7221314
Gene lists read by software from the paper's tables and supplementary files (Rummagene). Names were converted to human gene symbols, whatever the organism studied; row order is not kept.

Column: CAM4-9-3371-s007.docx-0-Unnamed_0
Caption: = .01, CBL mutations (P = .04), and PPM1D mutations (P = .004) (File **S7**)  Click here for additional data file
Genes (43): ASXL1 ATRX BCOR CBL CBLB CBLC CDKN2A CREBBP CUX1 DNMT3A ETV6 EZH2 FLT3 GATA2 GNAS IDH1 IDH2 JAK3 KDM6A KIT KMT2A KMT2B KMT2D NF1 NOTCH1 NPM1 PHF6 PPM1D PTPN11 RAD21 ROBO1 ROBO2 RUNX1 SETD2 SETDB1 SF3B1 SMC1A SMC3 STAG2 TET2 TP53 WT1 ZRSR2
